Paper: PMC4073494
Source: Rummagene, which extracts columns of genes from supplementary tables. Genes are given as human symbols even where the study used another organism, and not in the table's order.

Column: NIHMS549892-supplement-1.pdf-4-Unnamed_0
Caption: (MS) analysis individually of endogenous EZH2, EED, and SUZ12 in VCaP prostate cancer cells (**Supplementary Fig. 1**)
Genes (6): RING1, EZH2, RNF2, SUZ12, EED, BMI1

Column: NIHMS549892-supplement-1.pdf-8-FLAG
Caption: (MS) analysis individually of endogenous EZH2, EED, and SUZ12 in VCaP prostate cancer cells (**Supplementary Fig. 1**)
Genes (5): BMI1, EZH2, SUZ12, RNF2, RING1

Column: NIHMS549892-supplement-1.pdf-30-Unnamed_15
Caption: (MS) analysis individually of endogenous EZH2, EED, and SUZ12 in VCaP prostate cancer cells (**Supplementary Fig. 1**)
Genes (7): EZH1, AEBP2, SUZ12, RBBP7, RBBP4, EZH2, EED

Column: NIHMS549892-supplement-1.pdf-31-Unnamed_15
Caption: (MS) analysis individually of endogenous EZH2, EED, and SUZ12 in VCaP prostate cancer cells (**Supplementary Fig. 1**)
Genes (13): PCGF3, PCGF1, SCMH1, RNF2, CBX8, CBX4, BMI1, RING1, CBX6, CBX7, CBX2, PCGF6, PCGF5

Column: NIHMS549892-supplement-9.xlsx-Sheet1-Cao_et_al_Supplementary_Data_8
Caption: (EZH2 occupied genes) and PRC1 (uH2A occupied genes) target genes were listed in the **Supplementary Data 8**
Genes (2344): HAPLN2, MYC, C10orf88, ZBTB14, TSKU, ESCO1, HYAL1, SCNN1D, DSG2, RRP1, RHPN1, VAV2, PRUNE2, NPPC, GPR20, TMSB10, JUNB, BAGE4, LY9, ZAR1, SCN5A, YY1AP1, UTS2R, TAF6L, OR4E2, SNAPC2, ZFYVE28, POLR1C, H4C12, CIART, EIF4A3, PNMT, YIF1B, RTN4R, TMEM255B, TMEM64, GPSM1, EFNA3, ANKRD63, COX19, SLC5A9, POU4F1, SSTR2, NRN1, DISP2, ATP11A, HOOK2, TDP2, MRPL55, DLGAP4, TMEM179, UNC13D, FOXO1, RRS1, MPDU1, SLX1B, PCDHA13, UBE2J2, EEFSEC, GRK4, DCTN3, SLC26A1, SSR2, TMEM248, OSBPL1A, ADGRG3, IGSF21, ITGAE, ROCK1, C19orf25, LRRC71, PDE4DIP, OLIG1, ANKK1, VSTM2L, PCDHAC2, SLC6A6, P2RY1, PCSK4, TOR4A, KRT19, PRMT2, CADM3, VEGFA, LHFPL5, CGREF1, GJA5, PXMP4, SLC7A10, RAB37, TREM1, KLF15, KCNG1, SNTB1, ARC, PDE2A, CYC1, RTL10, NAT16, SPATA2L, PAX2, UNC93B1, FOXB2, NSG1, C2orf81, TLL2, F12, SPAG7, LRRC14B, HMX2, TRIM8, SLC27A3, ADAMTS12, TNFRSF4, CPNE7, DDN, SGTA, RNH1, SLC7A6, PLET1, POU2F2, NRBP2, PCDHA10, ICAM2, ASGR1, MVD, TBX2, NPR3, RASL10B, IL1RAP, RFLNA, CD72, TMEM59L, AHNAK, TREML2, MRPL53, SRP68, SLC9A3, NPAS3, TRMT2A, GATA5, FZD1, LGR6, PPIL6, RNF182, FRMPD1, ARHGEF7, DGKH, PAX9, KRTAP10-12, PMP22, TMED9, B3GNT8, MC1R, NFATC2, NOXA1, LY6D, SLC12A2, TMEM121, OLIG2, KLF6, MRAP, GPR12, LRATD2, IBA57, LIME1, PCDHA4, NPHP4, NDUFS8, MT1M, PSAPL1, KLHL35, CNTNAP1, TRPV4, INTS11, DCXR, SLX1A, KBTBD13, ASPG, IRX5, GALNT9, CUL9, CYP27B1, TLX2, ADAMTS16, EPHX3, FLNC, SOCS1, YIPF3, S100A2, DHH, RNF44, SUMO3, NMNAT2, LDB3, HMX3, NKD2, PCDHA11, KRTAP10-1, AQP7, LRRC55, ADAMTS8, RHOU, DPYSL3, RAB3A, RILPL1, IL17REL, TLNRD1, RUSC2, MYL3, CD300C, NELFE, DDIT4, HSF4, SLC12A7, PLK5, ASIC1, MT2A, CRYAA, COMT, IGFBP4, COL4A2, PSD, PTGES2, ZFP36, NOTUM, GPR146, SPRR2G, STX1A, CYP2D6, TAC4, PI4KA, FAM78A, LBX2, CCND1, TFR2, SLC44A4, NR2F2, ZNF146, C11orf68, PDCD1, DHRS7, MESP1, SLBP, CREB3L2, TMEM8B, TAFA5, PTPN5, KRT73, NUBPL, DGCR6, CYSRT1, JUND, TUBA1C, CH25H, LYPD5, AVPR1B, SSTR5, NTNG2, KANK4, RPRD1A, KIAA1328, CCDC177, ZBTB10, SULF2, STK11, WWTR1, TBKBP1, SNX17, PAPLN, ASB13, CD5, TCIRG1, LGALS13, ANGPT2, TMOD1, PCDHA8, EEF1D, DEPTOR, TIGD5, GMFG, TUSC2, UNC13A, CORO1A, GPS1, NPW, LMAN1L, PRKG1, NEFL, RASSF10, GSTZ1, PAX5, GPR39, NID2, CAMK1D, OR52L1, CTDNEP1, APC2, PCYT1A, SNAI2, MTMR12, CLDN3, NEUROD6, TMEM240, CHST2, CHCHD7, COL18A1, ALG3, BARX2, FHOD3, GP1BB, GON4L, RHOBTB2, SEC14L5, CIC, EIF2A, PHLDA1, NFKB2, AGPAT3, SIGLEC5, XAB2, ZDHHC11, ADAMTSL4, DDHD1, ITLN2, TNRC18, LRR1, KRTAP12-4, HES2, SIM2, PCDHA3, METTL1, STKLD1, UBE2G2, LCAT, CCDC166, RHBDF1, MSX1, SOX14, SUN3, ALOX15, PGLYRP3, USP18, SLC34A3, CPLX1, BARX1, LCN1, CHGA, CHRM4, RGL2, DMTF1, SSRP1, MRPL20, SVEP1, UNC5B, PLEKHH3, DRC4, SLC2A4RG, SYTL1, CRYBA2, SMCR8, SAP25, BRAT1, IMP3, SELENBP1, ESR1, FLI1, CIRBP, ELL3, SERPINA3, ZNF276, PAQR9, BRPF3, MCRS1, KRTAP10-2, SYT11, NOP14, TTC9B, GNMT, EPHA4, NIM1K, RPL23A, ADAMTS2, SYNM, DUOXA1, S100A5, ADAMTS10, GPR84, SNX8, CAMKV, HAGH, ABHD12B, RRAD, SEMA4A, TMEM230, SNED1, TMEM200C, MRPS30, EXOC2, OR1J1, KPRP, NUDT8, ENDOV, ALDH3B1, CTXN1, DNMT3A, CHST8, TBXA2R, MXD4, GUK1, NEU4, DUS3L, CLCNKB, PRIMA1, CD46, DMAC2, TMEM205, ATP1A4, PHAF1, ABHD1, IRX3, SLC6A3, PRKD3, C1orf35, CD1D, GBX2, MIF4GD, MUC4, TNFSF9, TGM2, CHRNB2, CUL4A, PCDH1, LRP3, ADAMTS13, USP38, ASPNAT, PYCR3, ST6GALNAC4, RANBP1, SLC22A7, LHX3, CALB2, MOB3A, NPM3, ASPSCR1, SLC35C1, SPRR1B, BOLA2, NEFM, COXFA4L2, NFKBIL1, REXO2, NUDT22, TEPSIN, TRIM41, PHLDB1, DENND1C, NUMBL, DMTN, CPZ, NDUFS7, BANP, IFITM10, BRMS1L, ZIC2, SYTL2, REEP4, SDHA, WNT11, NDUFS6, C1QTNF8, ARHGEF25, ARSA, ADARB1, TPSAB1, GDPD3, STAC3, RARA, GRN, LY6H, NCLN, ITGB1BP1, QSOX1, RNF39, LGALS3BP, ENHO, ADRB2, LRCH4, PRR22, TCAP, NDRG1, CES2, MYMK, CEP170B, RAMP3, UPK3A, C10orf62, SYT2, EIF2B4, KIF3C, MATK, TDRKH, TPSG1, MEP1B, DLK1, SP8, PRKAR1B, WWP2, SDF4, NFASC, RPL28, PUSL1, UNC5A, RAPGEF3, ZACN, KRTAP1-3, GOLPH3, DPH1, HSD11B1L, MFSD12, CDRT4, ANXA9, ERCC6, LSP1, PTK6, SLC2A9, PDGFA, IP6K3, PTMA, HIP1R, LTK, ZNF511, PLK3, DUSP6, KLHL22, VWA5B2, DUSP4, BMP6, PRKAG1, H2AC25, CHAT, CDS2, EMX1, RET, PACS2, SRSF7, CHRDL2, PRAP1, DGKZ, RGMA, CPN2, RASGRF1, DOC2A, SACK1H, POLE, AVPR1A, PSMB10, NFKBIE, SLC6A19, ANKRD34A, CACNA1H, CLDN4, LZTS2, ASB2, SLC52A2, SKOR1, IQCN, OBSCN, GPRIN1, FSCN2, KCNN3, CLDN5, ASB16, SHLD2, ALOX5, DNER, RFNG, IGF2BP3, ITIH5, RNF208, KRTAP12-3, ARPC1B, H1-5, MLF1, KRTAP12-2, MT1E, MIPOL1, UGCG, ZDHHC22, VENTX, SLC22A5, KRTAP4-8, EEIG1, FZD7, SLC7A5, MNX1, ELFN1, IL6R, LSM7, VWA2, MDK, AQP1, DCAF5, SMIM29, SCUBE1, GATD3, GRIK4, WNT7B, IHH, FZR1, SLC32A1, FERMT2, MECOM, EMID1, SOX5, KCNAB2, PEBP1, PKD1L1, CASQ1, SCAMP3, S1PR4, CPLX2, UAP1, COL20A1, ACY3, PDE6G, ESRRB, SEMA6A, RGS19, PCBP1, SH3GLB2, ZGPAT, MRFAP1L1, S100A3, H3-4, PAXX, CDH16, PGGHG, ABCC10, HDAC10, RFX4, ADORA1, HOXB9, WDR97, TMEM129, AHRR, MAP4K5, LTBP2, DPYSL2, SPATC1L, KHK, SLA, TMPRSS12, ACKR1, VAX2, CROCC, MC5R, DRGX, KCNK9, PAF1, FRMD6, GPRC5C, SRSF2, CTRC, CBR1, CBY3, EIF5, SAMD11, MPG, LTBP4, SSNA1, B3GAT1, HMGCS1, ATG16L2, SFRP5, LRRC4B, RFFL, PCDHA2, CFD, KRTAP4-9, ADAM15, TUBB4B, NIBAN2, RAB34, GDF7, SLC49A3, IGF2, TIMM13, RIPK2, SNX33, RILP, MGAT1, JTB, OR4N2, LBX1, KCNK4, CD7, CAPN11, ROPN1L, CNPY1, ADGRD1, FOS, CD14, FJX1, SCARF2, EAPP, PCDHB15, ULK3, ZNF605, SHANK1, ARHGEF10, ACTR5, PAX7, BAGE, EPB41L1, ARID3A, NLGN1, PLEKHD1, SPACA3, SEPHS2, CIAO2B, KIF7, GRID2, ESYT1, TMPRSS2, DNAJB5, CIMAP1C, AIRE, TMC6, VSIG8, NOG, CNIH3, RPL36AL, ZBTB7B, RHOD, FGFRL1, TLCD3B, SWI5, SEC16A, MRM2, PYGM, KRTAP4-12, HES7, HCN3, AQP11, NFATC2IP, LEPROTL1, FTCD, FOXS1, CALHM3, TMEM114, RYR2, EGFLAM, SLC1A6, P2RX3, AQP3, ALDOA, S100A10, ROBO3, SPRR2D, PTGER2, HNF4A, ADARB2, IL18BP, CYP11A1, FAM20C, SIX1, WIF1, LRP2, CDH22, SMIM11, GRIN1, CABP1, YTHDF1, JPH3, POLR2G, ZFP36L2, SNX13, H3C11, MUC12, KCNS1, CYP11B1, GREM1, MAPK14, HTRA3, PLPBP, ACSBG2, PIP4P1, RUFY1, PCDHA1, PSD2, SHC2, CACNA1I, SNX27, ITGA10, CBS, PIGP, PPM1M, TBC1D17, ARHGEF2, ZNF283, MIDN, PPP1R14B, KCNJ9, CSTB, TNFSF13, NHLRC1, TNXB, SNAP47, FLG2, MMEL1, JAKMIP1, CRISPLD2, MMP9, MFAP4, KRTAP4-2, MEIS2, GPAA1, MVB12B, PKNOX2, THBS3, MYL2, SORCS2, PWWP2B, RBP4, TMPRSS6, HLCS, ZNF827, RUNX1, KRTAP12-1, GRB10, CYP26B1, C3, TRIL, MYL5, PITPNM3, STON2, OTX1, SLC15A1, UBD, HMGA2, KCNF1, PLXNC1, TMC8, TNFRSF10B, DDX39B, ANXA2R, JSRP1, CXCR5, TACC3, RSRC1, FFAR4, LHX5, EPHA2, KAT2A, C14orf180, MYBPC3, C1orf54, FEZ1, TCL1B, MATN4, OCA2, TH, C2CD4A, ADAD2, GRINA, KRTAP10-4, NDRG2, MYCBP2, RSAD2, MAN2B2, DOK3, FOXL2NB, DOC2B, HMGA1, LZTR1, LGI3, C7orf57, UVSSA, NEURL1, ZFHX4, LCE3D, PITX2, TEKT4, USP6, P4HA3, SLC26A8, CLIC5, CYP2F1, SH2D2A, MCTP2, CEBPA, MAGI2, ACHE, NUDT1, PRR7, PRRT4, S100A14, MYORG, TRIP13, ONECUT3, MDGA2, GOLGA2, MYL7, RNFT2, LEMD2, CDKN1C, DGCR8, PCDHA9, BRI3, WDR24, CLEC11A, ADCY3, LTO1, MFHAS1, ID1, TMEM121B, ARHGAP27, TMEM250, HCN2, GCNT2, LY6K, SLC10A4, NRXN2, SLC75A1, ONECUT2, SRF, PNMA1, CORO2B, GALR3, UNCX, ADAMTSL5, NEMF, OVOL1, JMJD4, COL5A3, RAB40B, DRAM1, MAFA, SARAF, CORO6, PLPPR2, BRD9, RUNX3, COL15A1, NTN1, RPRD1B, SLC34A1, GAPT, TCHH, SCNN1B, ERICH1, PTGDR, PDK2, YIF1A, COL6A1, OSGIN1, PRPH, KRTAP9-4, SCARF1, DOP1B, CALY, TPD52L2, RING1, EHD1, XKR5, ADO, KRT80, TFF1, AIF1L, TTC39C, CABLES2, NOM1, ZYX, PEAR1, EFTUD2, OPRD1, PRMT2IP, RRM2, SPRING1, EBF1, GDPGP1, MGAT2, GALT, NANP, GRID1, SHC1, COX14, INSM2, RBPJL, LMTK1, PDIA5, RUBCN, CYP2W1, RUSC1, PIAS3, SHC3, BSX, DNAJA4, CALD1, SLC19A1, TLCD1, ARRB1, PTP4A2, ANKRD33B, SERPINA12, CLDN7, DNASE1L2, NUDT18, GRM8, PTGDS, METRNL, AMN, PCBP3, COL2A1, MAPK7, PYGB, CYP26C1, SIX3, FAHD1, B4GALT7, ENTREP3, NFRKB, DVL1, BLOC1S2, SLC7A4, WNT10A, ACY1, MICAL3, ACAP3, P2RX6, LDLRAD4, ZNF687, TTLL9, TMEM190, NOL4, PKM, KRTAP5-11, ACBD4, ZNF554, NIT1, KCNQ2, FADD, CDH15, CHRNE, NHLRC4, SH3BP2, SCARA5, CRTC2, SLC38A1, WDR54, PRLHR, ZDHHC19, KRTCAP2, NR2F1, TRIM62, TRAPPC5, ABHD14A-ACY1, CATSPERZ, TRAF4, PMEPA1, ZNF74, TPGS1, POP5, VWA7, NDST2, UBE2L3, APCDD1L, PTCHD1, ZMIZ2, PPP1R11, SAPCD2, GABBR1, SKIC2, PEAK3, GPD1, ZNF718, SPINT1, FAM3B, STK32C, CBR3, PCDHB4, CRH, RASSF7, TMEM151A, NPBWR1, TUBB2B, RHBDL3, FBXW4, ICAM5, DCAF8, NEK6, PWP2, BOLA2B, SDC1, PSMG1, ARF1, GNG13, LZTS3, TYMS, HPN, CCL28, SNX32, CHRD, NECTIN1, DPYSL4, LOXL2, PURA, ZNF583, CDR2L, MCAM, PKN1, PACC1, NCK1, TMIGD2, CERS2, HYAL2, SPRR2F, SPMIP6, ALOXE3, PACSIN1, MYRF, DNAAF5, SLX9, HIC1, HPCAL1, ONECUT1, SERPINB1, FOXC1, KCNK12, EDN2, POLE2, RPAP1, CDC42BPG, KRTAP4-5, C6, PLCG2, COL1A1, TMEM229A, DUSP5, NKX2-3, SLC30A1, HSD17B1, PHACTR3, S100A6, MAPK15, NFIX, NRARP, LAD1, TRPV6, LRRC3, NDUFV1, SCRT1, EVI5L, GNA14, ICOSLG, PDGFRA, ZNF566, SULT1A4, PXDC1, NHERF2, ELP5, H2BC21, SMPD2, LCN6, SLC26A4, GALNT16, ADCYAP1, F11R, MAF1, THAP7, HRCT1, ENDOG, CNOT12, PLCD3, CD63, FCMR, SMARCA5, FBXL6, HDHD5, FSCN1, NCALD, ALDOC, SHARPIN, RPS21, FOXL2, PRODH, THBS2, CKB, RCCD1, HEY1, ITPKA, DGKG, CCDC85B, POU4F3, GSX2, COL27A1, SLC17A9, NEU1, CD70, SPON2, PPP6R2, MIB1, POMT2, COL4A1, ABCC3, SHISA7, TMC1, FOXG1, GBA1, ADGRG1, FN3KRP, MROH6, ADHFE1, PARP16, SLC1A4, AMH, ANAPC2, TMEM238, PRPH2, TEKTIP1, DUSP9, NOS1AP, ANKRD35, PDE1B, MCF2L, ARHGAP45, RNASE13, PRDM12, SMARCD3, ANKRD53, ANP32E, BCL9, MXRA8, GSC, PAQR6, TWF2, VPS13C, SLC25A3, MECR, SRD5A2, PC, FGFBP1, MS4A15, CRABP1, FLAD1, KSR1, DBX1, MC3R, CCDC102A, CCDC127, WSCD1, INHBB, RAC3, LRRC37B, CDC50B, TTC23L, LMF1, MAP6, ADCK5, FLT4, DRC5, JAG2, RPUSD1, PIGS, PLA2G4F, SLC36A1, ARHGAP30, RALGDS, SLC47A2, RNF213, TPGS2, PYGL, CLK2, LFNG, GNAQ, NBPF1, TTLL10, GNB2, ZNF331, BPIFB4, PPP2R5C, PTPRU, DCLK1, KCND3, TP53AIP1, TRIM17, PDE4A, SHOX2, DIPK2A, S100A7A, QTRT1, FFAR2, GFOD1, FAM89B, MRPL4, EPHB1, KRTAP4-3, RNF150, ECE2, UFSP1, ILF2, MLLT6, FNDC4, NECTIN4, DAO, ABHD14A, BMP1, CLDN14, INSIG1, CLTCL1, NAV2, DNAJC5, MCEMP1, IQCE, LRRC45, DNPH1, MYD88, FGFR3, ADGRB1, COCH, TIRAP, TBC1D3F, ISG20, GDA, KCTD14, H2BC26, BEGAIN, ITGA7, EML1, KAZALD1, TMTC1, TRH, TAF1C, SPDEF, CYP51A1, LRRC30, CYP26A1, SGSH, DPM1, NDUFAF8, KANK3, SOHLH1, SPMAP2, CHRM1, ZNF469, LAMC3, TUBGCP6, CDK5RAP3, CTRL, SOX18, PSCA, EXOC3L4, CEP72, S100A4, FIGNL1, TRIM46, YPEL4, ST3GAL1, SRC, FEM1A, SYT7, ABCB8, RP1L1, PEX26, LHX4, TMEM52, HGFAC, CHAF1A, KRT85, WNT1, RUNDC3A, CIPC, RARG, CRHBP, SLC18A3, EFNA4, RSRP1, P3H2, ARF6, C10orf105, OR10Q1, SETD4, SIGMAR1, DCAF12, FXYD5, SH3GL1, ECM1, TCF25, GPR135, KCNS2, SPTSSA, HAS3, ARAP1, TYSND1, MPND, SYT15, MTERF3, CHTOP, C2CD4C, NPTX2, MT3, IRF1, IER5L, GAMT, FDXR, CDHR1, CNNM2, KRTAP5-7, PRLR, RNF224, FZD5, ZNHIT2, UTF1, ATAD3B, TMEM119, ZNF860, SLAMF9, MICA, ZNF595, OST4, SYT12, EGLN2, CHRNA4, FOSL1, MELTF, SMAD3, MAPK8IP3, TMPRSS3, CPSF3, BLOC1S4, ZFTRAF1, SYVN1, MAFB, PET100, P2RY2, CA4, C2CD2, PFDN2, VGF, THAP5, PDLIM2, RGS12, TPSD1, RAP2B, DTD2, GBA2, ACTB, ADGRA1, SLC25A47, NODAL, NLRP6, CTF1, MYO18A, CCDC159, KAT5, KRTAP10-10, FGFR2, PCNA, MED11, MICOS13, TRIM27, SERF2, HS1BP3, GRIN2D, PRR29, GPR33, CYP24A1, TUFT1, SERP1, MRPL12, TNFRSF6B, IDUA, BOC, PCDHAC1, MAPT, PIGQ, AMZ1, SDC3, ZFAND6, ATP2C2, OPLAH, CMIP, MEF2D, KLHDC2, TNFRSF10C, AJAP1, TRIM35, KCNJ15, H4C8, HTR5A, PITX1, RAI14, GGACT, EPDR1, ADGRB2, CLBA1, VDAC2, ATG9B, IL17RA, ALX4, LPCAT1, RNASEH2C, TSPAN10, C17orf107, BAGE3, BCAT1, IZUMO4, AP5B1, GTPBP2, SLC38A10, MFSD11, ACOT13, LINGO4, NKX2-1, GATA4, ADAMTSL2, YY1, INA, PCDHA6, SLC8A3, FMO5, AGO2, CARS2, BID, MAPK3, QRFP, FBXL8, CRNN, DPEP1, WHR1, THAP2, GJA4, TSPEAR, SLC35D3, ARX, LYPD2, SOX7, PLA2G15, C2CD3, SH3PXD2B, TRIM25, TAL1, LCNL1, ZNF250, GMCL1, MRGBP, PROCA1, EPPK1, FBXL15, GPRC5B, MUC1, HOXB7, DNAJB9, BMP7, RHBDF2, HM13, PDXK, SBNO2, SBK2, NKX2-2, FGF19, NOS1, INSRR, S100A13, ADSS1, IGDCC4, DLX2, IGDCC3, VEGFB, RBM8A, CRIP2, CDK9, KCNJ4, NKX3-2, H1-10, OR13J1, HPCA, TGFBR3L, TBC1D3, MINAR1, CCN4, NEUROD1, SPRR2E, MIDEAS, ATP6V1G2, DNAI1, FOXF2, CBARP, SLC25A39, KHDC4, PCDHA12, FOXQ1, ARID3C, FAM219A, TAS1R3, MAMLD1, GLUD1, CHMP2A, TTI1, LELP1, MKX, FZD9, DXO, CCN2, SLC35G6, ABLIM2, FGF8, LHX1, NECAB2, AP1S1, LYSMD1, CAMK2A, SFTPD, CREB3, SOX21, KRTAP4-1, TLN1, SLC22A23, FBXO24, FOXB1, NUFIP2, GJC2, ZBTB3, DGAT1, SEMA6B, CAMK2G, NPTX1, ZC3HAV1, NBPF10, APCDD1, SAC3D1, DOK7, PRTN3, ADRM1, HS3ST6, ADAP1, POLR3GL, SLC6A18, DLL3, TRPT1, PRADC1, ACKR5, ANKRD27, PLXND1, H2AC16, NXPH4, BAGE5, SLC30A3, BEAN1, ARHGEF17, RTN4RL1, CDHR2, GP5, ISLR2, ZFP36L1, CAMK2N2, FKBP10, KRT1, SLC39A6, GDNF, LHX6, CRB2, FIMP1, AGTRAP, SMIM24, WDR86, GCGR, GET1, DLX3, ITGB4, TRAF2, PAX6, LIF, HOXB8, CGN, SLC60A1, IFT172, KDELR1, GLP1R, ADCY4, PPP1R14A, REEP6, ZNF536, CPTP, DLK2, NOTCH3, MAMDC2, TUBGCP2, KCNB1, FAT4, TIPE2, DUOX2, AHNAK2, NEU2, UBE2M, NEUROD2, KCNIP2, BCAR1, BGLAP, CYREN, MKNK2, ABHD16B, FAM177A1, SURF4, LIX1L, EEF1AKMT3, KCNJ18, MCCC1, DDX41, GRHPR, SPRR1A, TMX1, MMAB, MT1A, DNAAF2, OLFM2, TSC22D2, TSPOAP1, OBP2B, BTN2A1, SLC48A1, ZBTB4, GRM4, KIAA1958, SHISA3, DAP3, NKX2-8, CD1C, KCTD1, SCGB3A1, H4C13, HHATL, CPEB3, KRTAP4-11, EXOC3, ENPP7, SLC26A11, EFNA2, KRT17, SLC13A5, C1QL4, ZBTB16, ARHGDIG, LEKR1, NPBWR2, RPTN, PXMP2, PPP1R36, BCL7C, BMP4, CIMAP1A, NBPF15, RAB1B, TBX10, PRR35, SEMA4D, SLC12A4, ZNF232, HAS2, ZBTB42, PPP2R2C, SLC51A, NRM, NAPRT, TOX2, KLHL29, S100A16, PEX11B, FAM43A, PPP1R18, SYNE3, CD68, OR5C1, KLF4, SFTPC, DYNLT4, ZNF567, CKS1B, HSPA5, HRH3, DGKA, ADRB1, CAMK2B, PROM1, CNTFR, C2CD4D, CYP11B2, ATP4A, ITPRIP, GFRA2, NOL3, PLEKHG4B, DNAH10, BTG2, GRIN2C, LENEP, AXL, TACSTD2, EIF4A1, GNG8, NGB, EGR4, CLCF1, DHX58, SLC16A5, CCNP, TRPM5, KCNE1, COMP, SYNGAP1, GADD45G, PLEKHG4, ZNF48, STUM, EMX2, SIPA1, DLL1, DNAJC4, CHTF18, RIPK3, CCR10, TCEA2, KIFC3, SRD5A1, EVC, ZNF503, CSNK1D, BLVRB, RAB3IL1, FLRT2, CBX8, EFR3B, FEM1B, TAS2R40, VSIR, FBP2, C8orf44-SGK3, CILP, ARRDC1, B9D1, KLC2, MAPK13, AKT1S1, MYOC, CDK5R2, OSBPL2, CAVIN1, RAP1GAP2, ARHGAP9, CXCL14, NFKBIA, EEF2, PIK3R5, MSANTD1, LTBP3, DIRAS1, ABHD14B, ASXL3, CRHR2, TEX22, SP9, BARHL1, SLURP1, H2AC15, SNAP29, GPRIN2, THPO, SLC3A2, FLNB, HOXD13, TECPR1, C6orf136, ELP2, WNT3A, ITIH1, FBXO33, CBFA2T3, PYGO2, FGF3, TSNARE1, PFN3, CUX2, PTDSS1, HAND1, ZNF540, SEMA6C, BRF1, OTOF, GPR132, MTCL1, POU3F1, H2BC15, CAMKK1, C3orf70, ZDHHC8, LCK, PLAAT4, MXRA7, RPS6KA4, POLR2A, OSBPL10, ZNF571, TEDC1, LRRC26, OPRL1, JMJD1C, RTN4RL2, RASGRF2, RHOQ, PTH1R, MMP11, C1orf56, DUSP15, LRFN1, SLC22A11, TMEM98, MAG, SHH, PPME1, NTRK1, NOD2, EXD3, NIN, PCDHA5, ATP5F1D, CACNG4, GDF2, CPLX3, BTBD19, PCGF1, ZFPM1, ISLR, MAPRE2, TRIM11, H2AC21, ZNF483, ANKRD18A, NSUN2, CCL27, SLC25A10, SOX9, FIBCD1, EEF1A2, BBC3, TRIM36, UBE2QL1, TRIM9, RASGRP2, ACTG1, GJB3, NEK8, CES4A, PLEC, FSD1, HES1, CXCL16, TNFSF12, TMEM191C, ADA2, CCNL2, DNAAF19, XPOT, GSDMD, PCID2, RXFP4, PGM2, MIGA2, IGSF9, PHYKPL, SELP, SHMT2, PCP2, WNT10B, NPNT, RASL12, R3HDM4, AP3M2, RNASE7, CR1L, B3GALT6, KLHL14, PABPN1L, ACSS1, RABL6, HSPB9, PIP4K2B, CCT7, UCN3, SLC22A31, PTK2B, LRRC73, FOXF1, ZNF850, LKAAEAR1, IL11RA, CATSPERQ, ISCU, WDR4, FGD3, CDKL2, CELF5, ESPNL, HR, PDE6B, GEMIN4, DUSP23, ELF3, RGS9BP, HMX1, TRAF3, ATP5MGL, SCGB1C1, MRPL36, CLMP, CEBPD, TNK2, RORC, CYB5R3, SLC25A25, PCSK9, ITGB2, TRIM65, TBX1, SECTM1, PBXIP1, OSMR, IRF2BPL, TIMM50, FYTTD1, DEGS2, DENND4B, C1orf159, BST1, P3H4, RAD51, CHRNA6, TNFAIP8L2-SCNM1, VIM, UBAC1, S100A12, KIF26A, PHF19, UBE2Q1, KRTAP4-6, HSD11B2, PABIR1, FOLR3, LETM1, PDLIM4, DPH7, B3GNT9, RHOB, CRLF1, CIMAP1D, BAHCC1, RDH8, TMEM151B, ADGRE3, ABR, ADGRG5, GCKR, PARP10, EXOSC4, CBX4, RASGEF1C, PLAUR, ICAM4, CNNM1, LMNB1, NKPD1, TMOD4, GSN, MNT, IYD, PTX3, NGFR, MAP2K3, TNFAIP2, CSPG4, SLC35F6, TRIM47, MVK, TNFSF12-TNFSF13, GPR15LG, PDLIM7, KISS1R, KCNMB4, SPRR2A, ZNF565, WBP2, SERPINB9, ESPN, FAM53A, MAD2L1BP, MARS2, OXR1, PVALEF, FAM50B, PRSS8, KDM4B, GPR137B, GHSR, SPEF2, CCDC97, TINCR, PIP5KL1, ATL1, GRIN3B, DOCK1, CCT5, CDC42EP2, CADM4, CIB1, TAS1R2, GMNN, CLVS1, RAB40C, PNPLA5, CHD9, CHD1L, GDF6, RNASET2, KRTAP1-5, PLD4, PLAG1, PDIA2, SNX18, PODNL1, NKAIN4, S100A9, TAFA2, CARD10, C1QTNF1, TFDP1, PLPP7, EGR3, TUBA8, RELT, MADCAM1, FANCE, MED29, RHOBTB3, FADS3, PNKP, ATPSCKMT, AKT1, PRDM6, SCNM1, LYPD1, CALML3, POMT1, HRK, NPLOC4, NELFA, ITGA9, JPH1, MEIS3, IGFBP1, LINGO1, LMNA, ATP5ME, ZKSCAN3, GFUS, FKBP2, IGF1R, EGLN3, NADK, PGR, GLS2, SPPL2B, PGBD3, FRMD1, VCPIP1, ELANE, H2AC20, CREB3L4, STXBP2, ING1, KLHDC1, N4BP3, HRNR, ACAA1, TTC3, ZNF652, LCN10, ERRFI1, LPIN1, TRMT61A, RASGRP4, DNAJC22, SDK2, SCFD1, FEV, PKDCC, HLA-B, LHX2, NUP93, BOLA1, SOX2, RGS11, RNF32, KCNK15, PUF60, FBP1, CLK3, AIFM3, CACNA1B, GLI4, TRAM2, BPIFA1, ARHGAP5, SLC26A9, RXFP3, HOXD12, HSPA12A, RPL38, DRAP1, SLC12A3, MTX1, TUBB3, PNP, ZNF692, EPHA8, ADAM8, LMX1B, KRT8, CDH5, DMBT1, NEUROG1, DUOXA2, NRP2, KRTAP10-11, PVALB, PTGER4, PRKCH, GALR2, ASCC3, EVX2, FUOM, KLK9, LGR5, PCNX3, SPTBN4, TNFSF14, DIO3, CLXN, ZNRD2, IGSF9B, PDE9A, MED27, PROX1, PLXNA4, OTOS, MYO1F, EHBP1L1, RPS7, PTGER3, SMCP, GPR78, RASA3, CCDC197, KRT15, SPMIP8, HECTD1, MOCOS, STK25, THEMIS2, GNB1L, C22orf39, QTGAL, EN2, NTSR1, HTT, KCNQ4, CIBAR2, SFRP4, ESRRA, BICD2, EPC2, RAB13, ANKRD29, FITM2, LAMA3, LMNTD2, GNAL, TMEM92, EVC2, CARD14, TRADD, OTX2, KRTAP10-3, OR1K1, ATP1A3, NPR1, ZMYND15, KRT7, ACAT2, ZIC5, CELF4, CDH23, MATCAP1, STAP2, FCER2, TENT4A, CRIP1, KRTAP1-4, RIN1, C19orf33, SHANK3, KEAP1, PLCB3, TCP10L, HSPA2, S100A1, ZFC3H1, EDF1, UAP1L1, G0S2, SLC39A1, TBX21, CAPN9, KRTAP9-9, EPHB3, ZNF717, PTP4A3, ADRA2C, COL13A1, RETREG1, PRSS22, DEPP1, CRMP1, PMVK, KRTAP10-5, TMCO6, KIFC2, PGLYRP4, SRMS, TM7SF2, MOCS3, USF1, TOP3A, EMILIN1

Column: NIHMS549892-supplement-9.xlsx-Sheet1-Unnamed_2
Caption: (EZH2 occupied genes) and PRC1 (uH2A occupied genes) target genes were listed in the **Supplementary Data 8**
Genes (907): CCNL1, UTP23, RNF187, PIP5K1B, FBXO34, RUNX1T1, TNFSF11, SLC16A12, WWOX, TRAPPC8, KAT7, TMEM198, CASP2, H3C3, PWP1, ATF4, ARHGAP40, CHD5, RASSF4, CCK, RGS5, TIGD2, DGKI, YIPF2, NKAIN1, ATP8A1, ERBIN, STAT6, SP1, CCDC85A, POTEM, TMX2, PROC, DCAF4, SYCP2L, CDC6, UBE2K, GTF2A1L, FOXL1, MRPL9, FDPS, ATP5MC1, PTPN11, KALRN, MEIS1, CUL5, KRT71, HDC, PPP2R3C, ACTG2, HEMK2, ZNF527, RAB31, LYSMD3, CDK16, ETFB, PRSS16, BCL2L13, ZNF667, VSTM2A, RAB10, RARS1, PAM16, AP2B1, EIPR1, TMEM116, METTL3, ASH1L, WDR70, RNF112, ZNF18, OR5B21, CASP14, CDCA5, DHCR24, C17orf100, NET1, HSD17B2, RHOF, ACADL, PCMTD2, UNC45B, ZNF507, SPRR3, DUSP22, GCSAML, PRRX1, KCNE4, CD160, TPPP2, GJA3, IPMK, RTN4, B3GALNT1, SPECC1, OR4N4, TRIM29, TCP11L2, LONP2, BACE1, OR8I2, PRSS36, SKA3, SAV1, ZNF148, C1orf226, CUEDC2, KGD4, EHD2, RNMT, SAXO5, CCT8, RFTN2, AACS, DCD, KCNE2, VGLL2, CPA1, COLGALT2, BTG1, CACYBP, UBE2L6, NAE1, DCDC2, CHN2, PCDH8, APBA2, FCGR1A, FTH1, ENC1, BPI, CYP2R1, OIP5, ALG2, DLX6, CALR, ZC2HC1A, CDC27, JPH4, GTF3C2, UPK1A, PLD1, RIOK3, FAM131B, ZNF423, DMAC2L, ZNFX1, GOT2, MEMO1, ANKRD2, LAMC1, ATP6V1E1, NEUROG2, CXCL5, RB1CC1, DRC11, ZNF768, HDGF, MRPL17, S1PR1, RFC5, XRRA1, XCR1, KRTAP3-3, DOHH, TMEM178B, SLC25A32, ALX1, USPL1, FXYD3, SPATA2, SCN3B, ZNF462, UBAP2, C5orf15, RUNDC1, LRP1, NUPR2, CDKN2A, DHX32, PTPN21, HPS3, FXYD6-FXYD2, CYP2D7, RO60, ERP29, RAB11B, NFYC, C15orf61, VPS13A, WDR3, TARS3, MED31, DLGAP1, FNDC1, FASTKD4, PIRT, TFRC, RPP25, CNOT2, SH3YL1, PAAF1, SLC6A4, GAB1, FGF9, LIPG, MBD3, IL4I1, VAPA, APEX1, GRIA4, ESRP2, CASP7, POLR3C, PHAX, SLC45A2, CCT2, CRKL, NOB1, LYSET, FRMD4B, FOXP2, RRP1B, MIXL1, ARMH4, ZNF260, R3HCC1, DDX21, RBM14, TARBP2, ZNF398, RFC2, PDE7A, ADK, KCNK1, MBTPS2, SPG7, TTL, PCLAF, EXOC6B, TCF24, HID1, MZF1, MAP3K12, SLC25A37, LCE4A, XPO5, TRIP4, ANKHD1, KLHDC4, ANO6, KRTAP3-1, ICE2, LENG8, TPRKB, KRT5, IGFBP5, TGOLN2, ACO2, CASC3, C1orf53, LRRC8B, OR6K2, PAIP2, FRA10AC1, HECW1, INMT, BUB3, C1R, EHD3, DGUOK, PLA1A, H2AC6, TMEM132E, YTHDF3, DHX40, CLDN12, TMEM179B, IRF4, NOTO, CCN1, CDX2, MDC1, TMEM60, ESX1, ATP1B1, ZFPL1, SF3B5, ATP9B, DESI1, PSAT1, PLA2G4E, PPIA, SLC6A20, TARBP1, SLCO5A1, CDC45, FKBP9, POLR1F, CHEK1, SYNCRIP, KRTAP3-2, AATF, CAPN2, WDR26, PPP4R3A, TXNDC16, ZNF141, SF3B4, PDE3A, GON7, TMEM223, PLCG1, EPRS1, UCHL5, FZD3, HSF2BP, LYPLA1, NUSAP1, DLX1, UQCC3, ORC5, TOB1, FBXO16, FXYD2, POLH, CEP85, MME, PROZ, AHCY, CCDC148, IGFBP7, FANCG, FXYD6, C2CD5, PATE3, MLLT11, INPP5F, OR4D1, CMBL, TSPAN31, CD44, C11orf71, NR5A2, CELF6, BHMT2, HUS1B, L3HYPDH, EBF2, N4BP1, MRPL27, SPINDOC, GOLIM4, H2AC17, ELOC, NDUFB1, AGAP2, ZFYVE21, SAR1A, ARMC7, LSM14A, HADH, ZCCHC7, TJP2, SSBP2, CHPF, EID1, ZKSCAN8, IK, POLR1D, KLHDC8A, CCND2, DERL1, ACVR1B, TRAPPC12, TOR1AIP2, AARS1, THEM4, BDH1, METTL25, MBOAT1, RTKN2, C20orf203, ZNF425, KCNH4, GALNT1, RDH12, PFDN5, AP1G2, ACAN, EGR1, PTPRE, CBX3, SEMA5B, ANKRD34B, GLIS1, ZNF383, MAP4K3, XKR7, VAV1, BOLA3, SLC39A11, HNRNPA2B1, C1QTNF2, OTULIN, ERAP1, SEC14L1, LRRK1, SCRIB, KRT9, HHIPL2, HNRNPU, USP35, NRCAM, MAP3K4, AP3M1, MRPS21, DYDC2, DSP, PPP3CA, ZFAND5, ZNF875, ANXA7, KTI12, SIX4, CAV2, AMER2, SMIM43, OR4Q3, GLT8D1, DENND3, KIAA0319L, CRIM1, CAMSAP1, KLHL32, PSMG4, MYG1, TRIM26, STAMBPL1, MBIP, CLDN1, KAT6B, DUSP12, MRPS24, TOMM5, UBR7, TUBB, TPRA1, GOLGA5, ADAT1, BZW1, OCIAD1, NDUFA2, DELE1, PKP4, GALNT3, PKIG, NACAD, CISD1, PCDH7, BTNL2, CSKMT, BPHL, RAB6D, TMEM70, DDAH1, LEO1, TPM2, CCDC59, ACOX1, PTS, PHF14, YWHAG, SGCZ, ERCC8, SLC35F5, EME1, GPR158, SUV39H2, TNPO3, FAM43B, COX18, HTR3A, JKAMP, H3C12, ALK, SLC12A6, HSDL2, PKLR, ATP6V1B2, RAB43, MED12L, ZNF789, ALOX12B, LCORL, RAD23A, H2BC3, ATP5MF, LARP4, WNT9B, MIMS1, PILRB, DDX19B, KPTN, CITED1, JAKMIP3, MRPS14, ARFGEF2, RDH11, IL33R, XRCC3, USP36, AP4S1, CDH4, ARIH1, STX5, DUOX1, EPB41L4A, TMEM175, PRDM13, YES1, ZNF585B, SYNE3, APOBR, ZNF33A, NCOA5, FBXO21, FOXI3, PITPNM2, CDC42SE1, LANCL2, MYLK3, THAP4, NDNF, NR4A3, PCDH19, GNA12, UBE3C, ARHGEF19, ERG, PARM1, TMEM231, CARD6, GBGT1, KLHDC9, ASNS, ZNF23, POLR3B, BEST1, AARS2, SNRPG, VCP, NCDN, PIEZO2, EHD4, RTRAF, GGTA1, FBXL19, ZFY, GNAO1, SPRR2B, OAZ3, ZNF638, SOS2, ABT1, PRORP, ZNF519, NDUFAF2, KBTBD3, RPL37, ATF1, NLE1, ANKHD1-EIF4EBP3, GCM2, AKAP6, PTCH1, GFI1, CLDN18, SH2D3A, FABP5, RNF115, PGBD2, ZBTB5, LRRC61, COPA, FBXO10, TMEM168, C14orf132, KLK10, IL5RA, DCP1B, FOXO3B, MAN1A1, MS4A8, PFN1, COG2, POU3F2, MOGS, USP8, NKG7, PEX12, LPL, DDAH2, RBM7, RPL5, MREG, CAMK4, USP13, PRC1, HDHD3, DNAH14, ALDH7A1, PHF5A, TEN1, OSGEP, IL7, SPCS2, PET117, RIMOC1, BCL11A, RIPOR3, GCNT1, MOK, LMOD1, TUBGCP5, PTGES3L, YWHAZ, SETD7, AURKAIP1, EXT1, ETNPPL, KLK11, UBAP1, EIF4G2, THSD4, BHLHE41, CPEB2, GPR176, PHTF2, LEF1, ZNF804B, ZNF747, RNF167, NCOA2, WFDC8, AASDHPPT, TMEM220, RTN1, CHCHD2, ROMO1, TMEM170A, POGZ, CDK6, GAK, GATA3, ZNF622, ENO3, RIMKLA, TOR1AIP1, FAM186A, NUDT7, CAD, MTMR11, LGMN, SACK1A, CLIC1, RICTOR, TRIM52, SYT1, CEP192, YAE1, COA4, HCRT, ALDH9A1, MSH5, RALGAPA1, ATRAID, APOBEC3H, KRT40, C5orf46, NPFF, SPAG5, BLOC1S6, GRPEL2, ECHDC1, IRF6, CLN3, CCDC178, SMYD3, NUDT16, MTHFSD, LHX9, DCTN1, SUPT16H, EDARADD, TRPC6, COLEC12, ZNF10, DPP8, UBQLN1, RNF138, MTMR7, FARSA, H2BC17, NUP155, IL27, CNOT7, TLK2, CCDC186, PAFAH1B2, STX18, CD55, DIRAS2, LCE2A, BMPR1B, ATP5F1E, MRPL57, SLC7A2, NPHP1, INSM1, NT5C3A, ZNF221, TXN, SLC5A6, POTEG, OTUD7B, MPPE1, DYDC1, SEMA4G, DNASE1L3, STRN3, WDR43, GRHL2, PDK1, MED19, SLC25A24, STAT1, MACROH2A1, CCDC157, HS6ST3, NCSTN, LRP8, KCNN1, SAMD7, TDRD1, OPRK1, SRSF1, EIF4B, TECTA, IRF9, ZBTB37, TIMM29, PSMD7, C1QTNF3, ALKAL1, ZNF672, LNX2, CST11, KPLCE, PTGES3L-AARSD1, MAPK1IP1L, CPSF2, NFS1, SPINT2, AJUBA, IRF8, MTG2, DMAP1, DACT1, ZNF529, RAET1L, SPCS1, SSR1, HCRTR2, ENTREP2, PTPRN2, ACP1, AMACR, OR5W2, RIC3, ADAMTS1, SLC2A13, MYH3, IRAK3, CLC, ABCC11, TIMCC, SPATA46, ADGRV1, DCAF13, WDR35, NIPSNAP3B, WDR74, CLDND2, ACKR3, FUT4, MIS18A, CYB5B, MMAA, OR2G2, SNAPC1, OR4K2, PCDHB3, VPS37A, TRHDE, ZNF705G, FLVCR1, XRCC6, MMP20, SPRN, GHITM, CTSL, NSUN7, ZNF573, CFAP100, CD300A, ACTR3C, ATP5MF-PTCD1, ZSCAN22, COX8A, REEP5, TRAF6, SF3A1, TMEM18, CD164, UFD1, DAP, GDAP2, TIMM17A, PDK4, PCDHB2, RAB29, C9orf85, NACC2, RPTOR, FAM135B, HYLS1, NRG2, RIMS2, EID3, CHID1, CRNKL1, L2HGDH, RABGAP1L, ASAH1, LRRCC1, PRRT3, KCNA2, DTX4, ESRP1, SMARCB1, PIK3R6, UNC13B, FLRT1, COASY, OR5AU1, MOAP1, TMEM44, ANKRD12, KDELR3, TPM3, GPR148, SLC25A11, ASIC2, UCP2, C11orf96, MTHFD2, SERINC3, SRCAP, KLHDC10, DIXDC1, ZC3H3, ZC3H14, TRA2B, KCTD21, UMOD, ZNF780B, GPR137C, PGF, STX6, NUF2, PLS1, OR2B6, HMG20B, SLC16A8, MINDY1, SEC61B, SLC35F4, RBM14-RBM4, FAM120B, RSPO4, PDP2, SUMF2, UGGT1, KLRG2, ADPRH, PRSS27, MAP3K7CL, ANKRD11, ABHD17B, CFAP61, NEK9, IRAG2, TMEFF2, FOXD4L1, FOXP1, DMGDH
